Paper: PMC13572864
Source: Rummagene, which extracts columns of genes from supplementary tables. Genes are given as human symbols even where the study used another organism, and not in the table's order.

Column: ADVS-9999-e77711-s003.xlsx-TSPAN4_associated_signature_gen-Gene; ADVS-13-e77711-s005.xlsx-TSPAN4_associated_signature_gen-Gene
Genes (30): ACP5 ALDH1A1 BLVRB CREG1 CTSD CTSL CTSZ CXCL12 EDNRB EPHX1 FABP3 FTL FUCA1 GLMP GPNMB HMOX1 LAMP1 LGALS3 LGMN LIPA MGLL PLA2G7 PLD3 POR RAB42 RNASE1 SLC40A1 TCN2 TMEM37 TXN

Column: ADVS-9999-e77711-s002.xlsx-Sheet1-Antibody; ADVS-13-e77711-s001.xlsx-Sheet1-Antibody
Genes (11): AIF1 CD81 CDH5 GAPDH IL6 NDST1 PECAM1 TJP1 TSG101 TSPAN4 VEGFA
